Paper: PMC9678742 (part 2 of 2)
Source: Rummagene, which extracts columns of genes from supplementary tables. Genes are given as human symbols even where the study used another organism, and not in the table's order.

Column: mmc2.xlsx-B_cells_DifferMarkers-GeneID
Caption: Table S2. Differential genes in pSS group vs HC group, related to Figures 2, 4, 5, and 6
Genes (193): MCUB PPP1CC RPS21 SRSF10 TMEM160 SPEN TRIR RPL12 JUNB LAMP1 RELB BTG1 VASP GGA2 ACTR2 NCF1 YBX3 ACADM COMMD6 ORAI2 TSPAN3 RPL37 CCDC69 PPP3CC VPS51 EIF1AX CAMK1D SNRNP70 HBB GAPDH PLCG2 TSC22D3 STK17B CDKN1B RPL19 IKZF1 XAF1 IFNGR2 SEPHS2 MYH9 PLEKHF2 LTA4H ALKBH5 RPS10 YWHAZ TSTD1 FXYD7 NIBAN3 RPL38 GOLPH3 SH3BP5 PCBP2 SRRM2 IL4R CD69 SRSF4 SEL1L3 SEPTIN9 YBX1 SRSF11 HNRNPU EIF2AK1 EPN1 NR3C1 HSPH1 S100A4 MARCHF1 ARL5A GADD45GIP1 STK17A RSRP1 TMPO CIITA NUCLEOLIN BANK1 RPL41 RPS2 RDH14 IRF8 RNASET2 VCP SMAP2 MCL1 IL27RA SDHAF3 SPI1 VIM GLG1 RPL36 HSP90AA1 MACROD2 STAT1 TAGAP SYPL1 WARS1 ALDH16A1 CANX UBE3A TRIM22 OGFR ZFP36L1 KRT10 USP48 ACTG1 HLA-B TBC1D22A RCSD1 RPS29 ZFP36L2 SRSF8 PARP12 SHISAL2A JUN TAF15 P2RY8 COTL1 BAZ1B MARCKSL1 PNPLA2 TMUB1 CCNI SESN1 S100A8 TNFRSF13C TRAM1 FLI1 PNRC1 RPS27 GTF2E2 LTB NSD3 PPP4C PHF1 IFI16 TMEM165 STAG3 PSIP1 TERF2IP SF3B2 CXCR4 DUSP1 RPS4Y1 STK4 KMT2C ARAP2 RPL39 C16orf54 CYBA WIPF1 RTN4 CD164 PARP1 KDM4B ELAVL1 TXNIP SWAP70 TMA7 HSP90AB1 RPL35A PTBP1 RPL36A S100A6 ARHGAP45 IFI44L UBE2J1 PIK3R1 ITGB7 EIF1AY PDCD2 RAC1 CHCHD10 KLF3 RPS28 H4C3 UBA2 CD9 IFITM1 DCK LYN DSP NOP53 RPS26 PDCD4 MTDH CCDC85B TSPYL1 MYCBP2 RPS14 TAF10 HNRNPA0 ITM2B CD74 SNX3

Column: mmc2.xlsx-B_cells_DifferMarkers-GeneName
Caption: Table S2. Differential genes in pSS group vs HC group, related to Figures 2, 4, 5, and 6
Genes (200): DSP MT-ND4L UBE3A PSIP1 NCF1 LTA4H S100A6 SPI1 MT-ND6 GTF2E2 SESN1 STAG3 ALKBH5 ORAI2 RPL36 PDCD2 RPL12 NSD3 EIF2AK1 RPS26 PARP12 PNRC1 NUCLEOLIN EIF1AX VCP ACTR2 MYH9 TNFRSF13C HSP90AB1 PIK3R1 RPS21 P2RY8 VIM JUN RPS29 RNASET2 SEL1L3 TAGAP RPL41 RPL39 RDH14 DUSP1 SDHAF3 MT-ATP8 USP48 MT-CO1 EIF1AY ARL5A RPS14 TSPAN3 BANK1 ZFP36L2 CAMK1D SRSF11 TBC1D22A SH3BP5 STK4 SPEN PDCD4 RPL36A TAF10 TSPYL1 SEPTIN9 DCK CCDC85B LYN CANX MYCBP2 RELB S100A4 ZFP36L1 ITM2B ACADM OGFR RPL38 HLA-B CD9 NOP53 MARCKSL1 ARHGAP45 MT-CYB H4C3 ITGB7 RPL37 RPS10 COMMD6 JUNB TAF15 KLF3 PPP1CC PLCG2 MT-CO2 GAPDH PNPLA2 KRT10 TSTD1 HNRNPU SRRM2 KMT2C SWAP70 GADD45GIP1 SNRNP70 SRSF4 NIBAN3 UBA2 WARS1 TMEM165 CD74 RPS2 CD69 HNRNPA0 XAF1 MARCHF1 IFI16 VPS51 HSP90AA1 ALDH16A1 CIITA TSC22D3 TRIR SRSF10 IKZF1 IFI44L IL27RA BTG1 STK17B STAT1 PPP4C CCDC69 IL4R IFITM1 YWHAZ PPP3CC VASP TMUB1 TRAM1 PCBP2 HBB FXYD7 SNX3 SRSF8 YBX1 MCL1 TMA7 TRIM22 MT-ND5 RPS28 ACTG1 SEPHS2 SMAP2 LAMP1 HSPH1 IFNGR2 TXNIP LTB RAC1 MCUB MTDH FLI1 RPS27 CD164 ARAP2 S100A8 TMEM160 PARP1 YBX3 RSRP1 CDKN1B CXCR4 RPS4Y1 GGA2 CCNI SYPL1 KDM4B TMPO SHISAL2A CHCHD10 COTL1 RCSD1 STK17A GOLPH3 UBE2J1 GLG1 NR3C1 RPL19 EPN1 SF3B2 CYBA RTN4 ELAVL1 WIPF1 MACROD2 BAZ1B PTBP1 TERF2IP C16orf54 PHF1 PLEKHF2 RPL35A IRF8

Column: mmc2.xlsx-T_cells_Differ_Marker-GeneID
Caption: Table S2. Differential genes in pSS group vs HC group, related to Figures 2, 4, 5, and 6
Genes (1270): RAP2B PDLIM2 TMF1 TNIP2 PCBP2 OSGEP USP36 ARHGEF2 BAG6 ABHD13 ICOS ATP5ME SEPTIN2 TAPBP MATK LGALS3BP STK10 SHISAL2A SRPRA OGFR UBXN4 UBR2 TAF7 FHIT YWHAH LASP1 EIF4G2 ATP5MJ RAB5A ILK EMC10 MCUB HSPA9 CISD3 MTPN KRAS CDK17 IL2RB GYPC S100A8 CPSF7 S1PR4 PSAP AHNAK ARHGAP17 STAT1 HNRNPF CLIP1 ZNF830 UBE2V2 MRFAP1L1 TRIM4 MINDY2 ZNF683 ARIH2 SELENOT TRPC4AP PPP1R12A FOXN3 SYAP1 MACROH2A1 FNBP1 TSPAN14 RTF2 ISG20 TNFRSF25 SYNGR1 ITSN2 RTN3 PCBP1 TCOF1 EVL TACC1 SLC38A1 ADD1 SDF2L1 STX16 PRRC2C IDI1 RPL35A TBPL1 CYTH1 WSB1 TMUB1 STK26 BNIP2 OAS2 BSDC1 HIF1A WDR33 TXNDC9 CCDC47 DDT SDF4 CAPRIN1 PHF1 RPL37A BAG1 PHF20 HERPUD2 FNTA CAP1 KHDRBS1 FRYL SRPRB NCR3 SERINC5 ZFP36L1 SRP68 DCAF11 SERBP1 NCOA4 GRAP2 HNRNPM SLAMF1 CDC42 KLRC4 YY1 UBE2E1 ABI1 RALBP1 RERE FGFR1OP2 CD8B RTN4 ZC3HAV1 HNRNPA2B1 HNRNPAB SP3 PPP6R3 RHOG WIPF1 HNRNPD CSNK1A1 SRSF2 MX1 MYDGF SMG7 KLF3 RNF149 ACTN1 LRBA VAMP5 APPL1 CALCOCO2 RNF126 RBL2 ZMAT2 CX3CR1 ATF7IP MRFAP1 LCP1 LGALS1 MGAT2 FGD3 GNL1 GSK3B CBLB SND1 HOXB2 NFATC2 PML SMS ZNF106 PRKCSH MSL3 GRK6 LMF2 NIPAL3 SSH2 RFTN1 RPL12 REST CYP20A1 DDX54 LPAR6 RILPL2 EIF4A2 CCDC69 VHL MYH9 EIF1AX CMC1 MYO1G AFF4 SEC31A DNAJA2 MAGED2 GBP5 GOPC PRKAR1A USP28 RTCB METTL9 PEX11B EFR3A CXCR4 ROCK1 ZAP70 ELMO1 PSMD2 ARHGAP25 TVP23B HTATSF1 USP4 ALKBH5 SEPTIN6 HNRNPLL NSG1 MPHOSPH8 TRIR PAPOLA CALM3 FLNA PHTF2 RPS27 COPA PAGR1 RO60 EP400 GIMAP4 STAT3 SF3A2 SYNE2 SF3B2 LONP2 USP47 UGP2 UBQLN1 LAMTOR3 CSK ACTN4 TRIM27 SETD5 ERCC5 SMNDC1 CHTOP NBPF15 DCK TIMM10 IER3IP1 IFI44 CAPZB SETD2 BTG2 RCBTB2 MRPS15 NUP98 NCKAP1L ZC3H13 CD4 FKBP5 RAB6A JPT1 ATP1A1 DCAF5 GLUD1 ANXA6 GBP1 EIF4G1 TDP2 TSC22D3 VAMP2 JAK3 RGS19 H1-2 SRSF8 AGTRAP EIF4E PUM1 STAM CD84 RANBP1 PSME3 PFKP RPN1 ARHGAP45 HDAC7 MAPRE2 RAB10 VEZF1 SH2D2A ADAR HERC1 TTC3 MVP FERMT3 STUB1 PASK FKBP8 JUNB JMJD1C IL7R EMC7 SLC35B2 JAK1 CHCHD10 SSU72 NASP HNRNPA0 SPG21 RPS6KA1 ACAA2 GUSB PIN1 DDX3X RALGDS SNX2 IFI35 CCAR2 GADD45GIP1 CGGBP1 ZNF800 WAS FOXP1 ATXN7 LAT FBLN5 CAPG TNFSF8 MTA2 RNF19A EEIG1 FBXO21 SMARCA2 SF3A1 PTPN1 DDIT4 KIF5B DPP4 BAX CLIC3 UBE2J2 MGAT1 LTB PPP1CC HK1 HSPA4 RNF216 LENG8 PIK3CD SERPINB9 CST7 IKBKG PRPF8 NBR1 ABLIM1 SLC2A3 SUPT5H RHOH BAZ2A EFHD2 TPD52 PPP3CC PLEKHF1 PI4KB API5 GNPTAB COPG1 STK17A NCOA3 APOL6 RNF34 ACADM TIAM1 GIMAP5 RPL36A PDCD6IP ACAP2 EML4 TGFBR3 TSC22D4 CD28 BIN1 RBMX RAP1A RAB8A IL10RA CANX IP6K2 TAGAP NRBP1 MBP IL12RB1 RNF138 DNAJB14 PDCD4 RNF213 TXNIP CKLF SNRNP70 GANAB KAT6B ZNFX1 EIF3A KLRD1 PNRC1 SRSF9 SECISBP2L PRF1 MSN SYTL3 TM2D3 SUCLG2 AK3 DOCK2 HERC5 PRNP DDX3Y FUS FDX1 HNRNPH2 MAP4K1 QRICH1 CAMK2G RABGAP1L HLA-DRA CYBA RAB27A WDR1 PCF11 ANP32E DKC1 PSMD11 LOC102724023 GPBP1 USP9Y EPS15 SSRP1 ANXA11 SLC16A7 REL PSMD12 RTKN2 PKN1 ITGB7 MAD1L1 KLHL24 SEPHS2 HBB CD69 IKBKE RAB29 SRSF4 AP3B1 PPP2R2A PRRC2A ZFP36L2 RPL41 UBXN11 ZGPAT NSUN5 SAT1 MAN1A2 UTRN HECTD1 CHD2 AKIRIN2 TMEM63A PURA B4GALT1 G3BP2 TMEM256 HSP90AA1 RAB3GAP1 UBA1 CCNH PDCD2 PNN B3GAT3 NFKBIA GNB2 CYRIB CTNNB1 ARPC5L PPP4R2 SMIM15 AKNA NDUFB1 RSU1 EHD1 MARF1 RANBP2 ARL5A UCHL5 MTDH PPM1G UBQLN2 RNF11 ANKRD11 NME4 CD164 NOLC1 VPS51 IFITM3 RRP7A WNK1 HNRNPU PSMD4 NCK1 LUC7L2 TENT2 MORC3 TFIP11 ALOX5AP DNAJC3 G3BP1 NOP53 RAB4A CCT6A TECPR1 SEC22B RNF125 TMEM165 SRSF3 SP110 FLII GAPDH RAMAC OFD1 SYNRG ESYT1 IFI44L SNRK NDFIP1 TCERG1 CMPK1 ADGRE5 MAPRE1 PLEC GTF2I RASA3 S100A6 MYBL1 PSIP1 TMEM204 PSMD3 BAZ1A EIF2AK1 LPCAT1 SMARCC2 PHF20L1 TNPO1 VOPP1 NDUFAF8 GPBP1L1 IQGAP2 SLC25A1 LGALS3 UBE2K TTC39C ZRSR2 ADRM1 PDE4DIP TPST2 EMB SACM1L ITM2A VIM TPP1 AP1S2 POLR2J3 CELF1 EIF1AY UBTF CDKN1B RPS2 GLIPR2 CHST12 KANSL1 RAB5IF TECR CSNK1D TOR1AIP1 CSDE1 OSTF1 ZYX GNLY SUMF2 LAGE3 ARF4 KDM2A TRIB2 MT1X ARF3 CCDC88C MCTP2 UTS2 VPS26B NUMA1 CASP6 XRN1 SFPQ CBX1 XPC CDK11A BRD4 SH3BP1 MYCBP2 BAZ1B GLG1 GPR65 CYFIP2 CCDC85B SP140 MRPS11 BIRC3 TNFRSF10A DBNL RPS28 SRRT LAIR1 KLRB1 RBM42 KRI1 RNF10 PTK2B CD6 NIPBL FLI1 MFAP1 OGA NDUFB11 RALY NFKBIZ NUDT5 KLHDC3 SF3B3 HLA-DRB5 KRT10 UBE2D2 IPO5 ZDHHC6 SERINC1 CAPZA2 UHMK1 VCP FBXO3 SPTBN1 HERC4 MAT2B ZNF493 FMC1 H1-10 SEC23B RPL39 ATP2A3 SLC38A10 HSPA5 TPM3 SHARPIN ENOPH1 YTHDF2 ERAP1 GIMAP6 NIN GGNBP2 CHMP7 CCT5 EIF4EBP2 NDUFB7 TMEM14C PXN RPS29 VAV1 SEMA4D STK17B VCL CCL5 UBLCP1 SESN1 DIP2A TRA2A KLHDC2 ID2 DCAF8 ZBED5 PTGER4 DDX23 NUDC RHOC HNRNPUL1 RPIA NDUFA11 ZNF428 CHD1 NR3C1 SLAIN2 SNX14 CAPZA1 TARDBP PCSK7 UNC45A NUAK2 EFCAB14 NUP50 PPM1K RPL36 PTGER2 AFTPH FBXW5 GIT2 EGLN2 POLR2A LRP10 MLLT3 H4C3 OAS1 PLAAT3 SCML4 DUSP1 NEFL SMYD2 RPL38 TMEM167A MINK1 ANTKMT GIMAP1 ZBTB35 RPRD2 RIPOR2 ECE1 MED21 TMEM87A BST2 SNX20 VASP CDK12 RBCK1 CDC73 ATP6V0D1 PPP4C RAC1 IQGAP1 FAAP20 RABL2B CAPN1 RHOF LYSMD2 U2AF2 GRSF1 PPP1CB XRN2 UBASH3A KLRF1 TMC6 WAPL LY6E CBX3 TMPO IL6ST NFATC3 IKZF1 CITED2 ADTRP COTL1 SPEN RASSF5 ATF6B PCNP PROK2 COQ10B HBS1L C1D JUN ELAVL1 ITK ACIN1 DNMT1 UTP3 LSM14A CWC22 INPP5D FXYD2 RPS10 PSMC5 USP48 NRDC DIDO1 KMT2A GRB2 KLF6 CLTC SAFB EEA1 THAP1 ACAP1 SORL1 TASOR ZZZ3 TC2N TMEM263 TAOK3 RASGRP2 PPP2CA NSD3 ATAD1 PLCG1 ABO MAP3K1 ELK3 DPYD FBXL5 SFI1 PTBP1 IMMT PLEKHB2 RBM6 LAIR2 XBP1 NUCB2 GBP4 PARP1 PARP9 DHX9 LPIN2 SPOCK2 CCR4 PIK3R5 TBC1D10A SYNE1 RGCC GARS1 AOAH STIM1 GALM SLC4A7 RBBP6 ELOVL5 TANK EIF2AK2 DYNC1H1 IFNGR1 SPG7 P2RY8 APBB1IP CCNK UBE2B BCL10 PNKP AKAP13 GON4L PAG1 SMAP2 SCAF4 ABRAXAS1 NPDC1 SH3BP5 DCTN1 MCM3AP ADAM19 ITGA5 TMED2 TRAPPC2 CNN2 DOCK8 MAPK1 CD40LG KMT2C ITCH SLC7A6 SRRM2 RPS26 HNRNPL SAFB2 FAM13B TNFRSF1A MARCKSL1 FCMR XAF1 PBXIP1 UVRAG CAND1 TRIM69 ARHGAP4 CLTA ZBTB7A ILF3 RPS21 CLINT1 SLA2 EHMT1 ASCC2 DENND2D TRIM22 ARID1A ARAP2 GMIP MAN2B1 CABIN1 TMEM160 BLOC1S1 PRPF6 ARFGAP2 BIRC6 STARD7 PITPNC1 SRP54 PCMT1 PTPN4 SRSF1 RIN3 GNG2 TMEM71 SUPT6H TPP2 TRIM56 TYROBP ZNF91 RAB11B NUP210 COPB1 CEP78 MX2 MAEA TRAM1 H2AZ2 CDKN2AIP CD248 ZC3H7A ARRDC1 MCL1 CPSF6 PPP1R2 UBE3A RTF1 RCSD1 RASAL3 LYAR VPS4A ASCL2 HAGH GOLPH3 PPP1R21 POFUT4 KLRC1 MAX TBX21 CCR10 RAB1A PTBP3 AGGF1 IL27RA PTMS ANXA7 CORO1B SATB1 PARP4 CAPN2 MKRN1 STX17 SMCHD1 ARHGEF6 MAF1 TPM4 ZNF107 SLC71A1 MED15 SBNO1 IL6R RICTOR AKIRIN1 GMCL1 PDIA6 FMNL1 TNIP1 RUNX2 STARD3 STAT4 BRD2 UBAP2L TGOLN2 WASHC4 HLA-DQA1 ASXL2 BCL11B FKBP4 MAP3K8 WTAP TMEM131L TCIRG1 KIAA0040 TNRC6B HSF1 PLP2 DHRS4 ITGB2 KDM6A FIP1L1 PNPLA2 SPTAN1 DHX36 USP8 C1GALT1 DIAPH1 HTATIP2 NUP58 USP33 CHMP5 RBM5 GATA3 RBM17 BBX EWSR1 SAMD9L ANXA5 TRANK1 RUNX1 CYTIP SLFN5 NPAT DGKZ BLOC1S4 TRADD SLBP PPM1M DR1 ERAP2 ADD3 BTG1 ATP6AP2 ETS1 HELB DNPEP YME1L1 IRF7 CD247 R3HDM4 HSPH1 ACTR3 SYNCRIP CD82 TNFRSF4 ATP2B1 SP100 SARAF ARHGAP30 ARID5A RCAN3 PECAM1 RNF44 PTDSS1 SYTL1 SYPL1 ATRX CD7 GPRIN3 HBP1 NDUFA3 IER2 PCM1 MACF1 SH3KBP1 GNAS PRPF40A TGFB1 CMTM3 S1PR5 TNFAIP3 RRP1B CPNE3 WIPI2 RNF115 DUSP2 DENND4C ZFAND6 SMC1A NT5C3A TMOD3 TMEM147 DUT C1orf162 CD151 CD74 TSPYL1 DNAJC7 PRDM2 HNRNPR CHD3 OS9 SNX1 HARS1 CCDC107 THRAP3 ADAM8 KDM5A ARMC1 IRF1 CRLF3 YWHAZ SEPTIN9 SPON2 IFI16 RAP1GDS1 RBIS GPR171 DNAJB6 TAP1 STARD3NL CUL1 TSEN54 PITHD1 AP2M1 HNRNPK RNASET2 TARS3 ARL8B NHERF1 MORF4L2 CCNI EPSTI1 HDLBP RPL21 PPP2R5E FABP5 PTPRE MTCH1 AP3S1 ACADVL G6PD ZEB2 EXOSC10 NUP107 CTR9 DEDD2 PRKCH GAPVD1 GSPT1 YBX1 HPCAL1 PRMT2 NPEPPS HNRNPA3 BZW1 RSRC2 SENP6 TAF15 PAF1 MYO1F LAMP1 UBA2 LBH UBE2J1 PARP8 ANP32A TMX1 PIK3R1 ACTR2 H2AC6 TMEM156 RAB2A MTR ANKRD36B ARHGAP9 COMMD6 PFKL TOB1 POLE4 DOCK10 IL17RA TAF10 RESF1 ARF6 SMARCC1 RPS4Y1 POLR2H ADPGK TRNT1 SEC63 EIF2S3 KCNAB2 GRHPR RPL37 NOA1 KCNA3 SDHAF3 WDR6 PIP4P1 CLTB IL4R TNFRSF1B MOB3A MZT2A MAT2A TERF2IP WDR82 TADA3 SELL ADRB2 TMEM123 HELZ THUMPD1 TNIK RPA1 TRIM14 PTPRC LRPPRC SET ITGAL ATP8A1 TMC8 ARID5B SNX3 MRPS14 POLDIP3 MID1IP1 MKLN1 CCAR1 LRRFIP1 SUN2 NUCLEOLIN CTSW DEF6 IFITM1 SNRNP200 PPP4R3B PTCD3 ZC3H18 EZR CBLL1 FAM50A SMG1 TZMP1 SFSWAP KIAA0586 TLN1 ISG15 FLOT2 ARID4A SUSD3 PUM2 SMARCA5 ASF1A TNKS2 CHORDC1 TINF2 ANKHD1 C16orf54 CDC25B DENND1C RAD21 CREB1 SPN TAF3 ORMDL3 DCAF7 TMEM183A EIF4B ITGA6 YWHAE PPP5C CCSER2 STK4 FPGS GPR174 CYTH4 GNAI2 PHF14 PHYKPL SLTM PIM1 WASHC2C RSRP1 LIX1L PSMC6 APP NAA50 ZFAND5 ARHGEF1 IFI6

Column: mmc2.xlsx-T_cells_Differ_Marker-GeneName
Caption: Table S2. Differential genes in pSS group vs HC group, related to Figures 2, 4, 5, and 6
Genes (1282): TIAM1 FLI1 GRK6 NDUFB11 SRSF2 ESYT1 MKLN1 CCR10 CDC73 WASHC2C MAPK1 ORMDL3 BCL10 WIPI2 MCUB RPL36A SH3BP1 JUN ABRAXAS1 ID2 ADGRE5 HSPH1 NSG1 VAMP5 SF3B3 LONP2 ARHGEF2 HAGH S100A8 ANP32E CD164 TAP1 FOXP1 MAD1L1 SDF4 RNF125 FABP5 ANTKMT SEC63 DNAJC7 RBBP6 FAM50A SEC31A NIPAL3 ALOX5AP ARID4A HECTD1 UGP2 PDE4DIP RIPOR2 STX17 MAX RTN4 QRICH1 TMEM183A CLIP1 H2AC6 KDM2A GNB2 COPG1 CCSER2 CMC1 RAC1 DDX54 DDIT4 LPCAT1 EIF3A DDT SMS HNRNPF SYNCRIP TLN1 IFITM1 EIF1AY AGTRAP ASCC2 GIT2 ELK3 CREB1 GLUD1 CD82 HERPUD2 DPP4 KANSL1 CD84 SLC38A1 ATF7IP CCDC47 MT-CO2 TFIP11 METTL9 DENND4C USP33 CHORDC1 CD74 SARAF GNG2 UCHL5 ISG20 VIM RNASET2 ARHGAP30 RCSD1 G6PD MINK1 ITK STK17B U2AF2 ANXA11 XRN1 TNFRSF10A CSK TMC8 KMT2A CCNH PTGER4 EFR3A FNTA SAFB SEPTIN9 FBXO21 XPC PIK3CD CDC25B EIF4EBP2 AP3S1 RALBP1 NCOA3 TENT2 SACM1L PML TMED2 ATP1A1 UBTF ANKRD36B LAMTOR3 CDK12 SUMF2 TXNDC9 TASOR RCBTB2 PDCD6IP CD248 RPS4Y1 PCSK7 NCOA4 IPO5 GIMAP6 TARDBP DCTN1 OGFR PHF20L1 STARD3 RAB10 ADRB2 IFI35 EIF1AX SLC7A6 POLR2H USP47 RASGRP2 NDFIP1 RALY TOB1 UBASH3A ARHGAP25 EML4 NIPBL TNKS2 SMC1A SEC22B KLRC4 TADA3 WAS SRP68 IL17RA STIM1 MRFAP1L1 CLINT1 CAPG SRPRA RAB5IF CAPZA2 PCF11 IDI1 SYNE1 AK3 TMOD3 MCTP2 LASP1 MT-CO3 RPS29 MLLT3 CBLL1 EPSTI1 ANP32A GIMAP1 ZNF830 CLTA RPL35A MGAT1 RAP1A NFKBIZ TNPO1 MAPRE2 PECAM1 ITCH ARHGAP17 H4C3 PPP6R3 CDKN2AIP EZR RFTN1 TMEM71 P2RY8 CYTH1 TRAPPC2 BAZ1B DCAF8 RUNX2 ZFAND5 RAB3GAP1 PPP4C PDCD2 DDX3Y CD69 HERC1 NRDC FBXL5 ZNF428 DNAJB6 ARF4 SEMA4D ATXN7 TRIM4 GRSF1 PDLIM2 ZNF107 CHMP5 USP4 SORL1 PPP1R21 CLIC3 SMYD2 SENP6 XRN2 HSPA4 TSPAN14 PHF1 MTA2 MAEA NOP53 AKIRIN1 ATP5ME MT1X CD40LG BST2 RTF2 PIN1 VCP POLDIP3 MT-ATP8 BAZ2A TMEM160 MZT2A ATP8A1 AFF4 ARID1A USP28 PSIP1 LUC7L2 SEPTIN6 LRRFIP1 RNF34 ADD3 RPS6KA1 UBE2K GRAP2 NSD3 HIF1A NUMA1 CTNNB1 PRMT2 SPON2 ZFP36L2 BSDC1 ITGAL GPBP1 CYTIP TGFBR3 MTDH TRIM56 RBM17 MX1 TNIP1 LOC102724023 TMEM263 WNK1 FCMR TMPO AP1S2 VASP HBB EMC7 NR3C1 GRHPR DNAJA2 PKN1 SRSF4 GMIP MTPN OFD1 SATB1 KDM6A NFATC2 OGA TMF1 HLA-DRA CABIN1 ADAR PPP1CB SERINC1 CHD3 CEP78 SLC25A1 IL6ST RANBP2 PCBP2 TBX21 RAB29 MPHOSPH8 ADD1 KIF5B MAP3K8 SHISAL2A GUSB SERINC5 CANX MED15 PEX11B PSMD4 ARID5A YBX1 TNFRSF1A CALM3 RRP7A MID1IP1 H1-2 BIN1 IL4R PTPRE HNRNPA0 MYCBP2 IL10RA STAT4 SYTL3 GSK3B NIN EIF4G1 TAF10 ZNF91 FRYL PRKCSH LRBA FKBP5 IFI6 ZNF800 ATP5MJ KRI1 ALKBH5 PARP1 CAND1 CXCR4 TPP2 CCT5 MARCKSL1 HNRNPA2B1 SPTBN1 CAMK2G CDC42 MRPS14 PRRC2B TAF15 ZBED5 CUL1 RCAN3 EIF4E TCERG1 GNPTAB IFI16 GSPT1 IKBKE NDUFAF8 CST7 GAPDH MYBL1 EFHD2 HOXB2 PCBP1 RAB27A RPS28 SRP54 ARRDC1 SMARCC1 DKC1 LYSMD2 BNIP2 CPNE3 PSME3 TANK SRRM2 GNAS ITGA6 BRD4 KLRB1 DUSP1 DGKZ SCAF4 DEF6 RILPL2 UBE3A UBA2 ASXL2 GPR174 NCK1 GPR171 STUB1 IFI44 XBP1 NHERF1 CCNK FBXW5 TSEN54 RBIS TVP23B RPS21 GMCL1 PNKP ACAP1 C1D TPP1 TRA2A PIM1 PTBP1 ARHGEF1 HNRNPH2 DNPEP TCIRG1 CYBA STAT1 ARL8B RTKN2 WDR1 SUSD3 SAMD9L ZFAND6 USP8 GNL1 HDAC7 ITSN2 TMEM123 VAMP2 HARS1 WDR82 LRPPRC CTR9 HNRNPM UBE2J2 PPM1G EGLN2 SLA2 SYTL1 DUT ICOS DIDO1 TRPC4AP NUDT5 IER2 SERPINB9 YWHAE MRPS11 HBS1L RPL37A CMTM3 ITGA5 VCL DENND2D PRRC2A HNRNPU CYFIP2 CALCOCO2 FMNL1 SPN STARD3NL VOPP1 AFTPH CCDC85B AHNAK MFAP1 TPM3 ARMC1 ZGPAT STK26 CHD1 NME4 MSN GATA3 SLAMF1 COPA RPS2 UBE2B GOLPH3 NUP98 SLC2A3 HNRNPL APPL1 GBP5 PRF1 DPYD MARF1 HNRNPR MACROH2A1 SYNRG HSP90AA1 XAF1 PSMD2 PPP1R12A TRIR CBX3 BTG2 UBXN11 HELB EVL LY6E CPSF7 PRPF40A PRKAR1A SMAP2 TRIM14 FMC1 LBH SF3A2 FBXO3 POLR2J3 CAPZA1 ANKRD11 RGS19 APOL6 BBX BAG6 PI4KB GYPC TAF7 ACTR2 MT-ND6 RSRP1 PLEC IFNGR1 RNF216 EIF2AK1 RPS26 SNX20 CAPZB PSMD12 CCAR1 UBE2J1 UTRN SNX1 OAS1 NUCLEOLIN LAIR1 LIX1L IL27RA ILF3 CELF1 CD151 CYRIB POLR2A ZYX TSPYL1 ACADM SMG7 LAMP1 KLRF1 RICTOR KRAS DHX36 CDK17 LSM14A SH3KBP1 RERE NUP210 MCM3AP RAB2A PUM2 SF3A1 IRF7 SCML4 CD247 CMPK1 JMJD1C UBQLN2 MT-ND4L VPS51 TMUB1 RNF11 TBC1D10A GARS1 MGAT2 BIRC3 PTPN1 TRIM22 TMEM167A RNF126 TERF2IP SNRNP70 PRRC2C TRANK1 REST POLE4 ATP6V0D1 FKBP4 CITED2 MYH9 ANXA5 DOCK10 RESF1 NUP58 SH2D2A LGALS1 RPRD2 ZC3H13 ARHGAP45 ATF6B ARFGAP2 SPTAN1 AP3B1 AOAH NDUFA3 ACTR3 MTR COPB1 SUPT5H ARL5A MAT2B TNIP2 PSAP TNFRSF1B H1-10 UBE2V2 RPL21 JUNB MKRN1 SESN1 IL6R STX16 KCNAB2 RPL38 SLC71A1 GANAB FXYD2 LYAR LGALS3BP EXOSC10 SMNDC1 TNFRSF4 LGALS3 PARP4 KAT6B PDIA6 ZNF683 HSF1 YWHAZ VPS26B PPP1R2 SLC35B2 BIRC6 TRADD DDX3X PSMD3 PASK BZW1 GALM SH3BP5 ZRSR2 TACC1 KIAA0040 CSNK1A1 CLTC MAP3K1 NBR1 IRF1 SUN2 ORAI1 PFKL RNF19A RAMAC GOPC MYDGF BCL11B EHMT1 MAP4K1 BAG1 S100A6 NPEPPS WTAP SP100 PPP4R2 GLIPR2 NT5C3A SNRK SETD2 CYP20A1 FERMT3 TIMM10 RPIA JPT1 SYNE2 RIN3 ABI1 PRKCH UBA1 TTC3 SEC23B HTATSF1 CBLB PTDSS1 MYO1G POFUT4 HLA-DQA1 LPAR6 ILK SPOCK2 EIF2S3 RABGAP1L UBXN4 ACTN4 CCDC69 NUCB2 RNF115 PITHD1 SMARCA2 ZDHHC6 PPP1CC DNAJC3 RANBP1 EMC10 RHOG MATK APBB1IP RNF213 NFKBIA TNFRSF25 SBNO1 RAP2B AKAP13 SMIM15 SET PRPF6 HNRNPUL1 IP6K2 C1orf162 RTF1 TBPL1 UBLCP1 RTN3 PPP5C ADTRP APP GIMAP5 SNRNP200 CCL5 CCDC88C TXNIP FHIT PRNP PAPOLA KLRC1 SLC16A7 REL SYPL1 ARHGEF6 WSB1 ACIN1 HNRNPA3 RNF10 SPG7 CHD2 CDK11A AGGF1 COTL1 JAK1 MRPS15 UBE2E1 SFPQ UNC45A DCAF5 B3GAT3 TZMP1 PHF20 NEFL PSMC5 BAX CDKN1B RASSF5 PRPF8 SLBP COQ10B IQGAP1 KLHDC3 CTSW RBL2 SEPHS2 CD6 TPD52 TAOK3 IL7R PCM1 SLTM CSDE1 RABL2B FPGS DUSP2 WDR6 SAT1 DYNC1H1 ADPGK RSU1 TRIM69 SMG1 TMEM131L TMEM87A NOLC1 AKNA BLOC1S1 CWC22 OAS2 SELL RPA1 TDP2 FAAP20 EIF4B ZBTB7A RAB11B SP140 PLAAT3 SMCHD1 CBX1 NDUFA11 EEIG1 TMC6 AP2M1 NAA50 STK4 CAPRIN1 GBP4 PHTF2 FGD3 CHST12 MOB3A PHF14 CD28 MACF1 SSRP1 MTCH1 SFI1 PARP8 KLF6 SMARCA5 TRNT1 MAT2A NASP GIMAP4 G3BP2 PDCD4 TNIK DEDD2 MT-CO1 ABO RBM42 TSC22D4 LRP10 PPP2CA TNFSF8 RPL36 MAN1A2 PURA PITPNC1 DOCK2 ARF6 ARPC5L SP3 TNFAIP3 TECPR1 HK1 ITGB2 RPN1 PCNP USP36 GTF2I ELMO1 DIAPH1 MAN2B1 KLHDC2 SELENOT EIF4A2 PTCD3 BTG1 RAB6A ATAD1 EP400 ZC3H7A OSTF1 TAF3 DHRS4 NSUN5 FIP1L1 HLA-DRB5 FLOT2 ZFP36L1 UBR2 TMEM256 FLII IKBKG CLTB TRAM1 ABLIM1 SDF2L1 ELOVL5 MORC3 RBCK1 CX3CR1 EEA1 SPEN PARP9 RPL37 GNAI2 TNRC6B ADRM1 ANXA6 YWHAH UTS2 DCAF11 COMMD6 PTBP3 SRRT NRBP1 S1PR5 SLC4A7 CCAR2 ARF3 ACTN1 SLC38A10 ERAP2 G3BP1 HERC4 FAM13B SMARCC2 BAZ1A RPS10 TMEM204 DCK TMEM14C ERAP1 CCR4 SOD2 TCOF1 TARS3 PNN PTGER2 ATRX NDUFB1 ARHGAP4 RASA3 LPIN2 GON4L UTP3 RBM5 SSU72 ZBTB35 THUMPD1 MAPRE1 RHOH SHARPIN HSPA5 R3HDM4 TRIB2 FUS SAFB2 DHX9 FKBP8 PCMT1 TMEM147 DENND1C PIK3R1 BLOC1S4 WAPL PNPLA2 SYAP1 TPM4 MED21 PLCG1 ITM2A WDR33 PHYKPL HNRNPAB NOA1 HBP1 CSNK1D SLFN5 LTB DBNL SETD5 SP110 HNRNPK RBMX RSRC2 LAIR2 ZMAT2 ADAM19 SEPTIN2 TRIM27 EHD1 PBXIP1 TMEM63A LMF2 PUM1 GLG1 DNMT1 DNAJB14 CNN2 CORO1B PPM1K EMB PAG1 NUDC NPDC1 NUAK2 ACAP2 FOXN3 DOCK8 MX2 KIAA0586 SNX14 IQGAP2 ASCL2 ADAM8 KCNA3 TC2N PAF1 UBAP2L CYTH4 SECISBP2L C1GALT1 CGGBP1 MRFAP1 NUP50 PTMS CCDC107 ZNF493 DR1 MAGED2 PPP2R2A STK10 EIF4G2 PNRC1 GNLY CAP1 ATP2A3 ELAVL1 ZNFX1 SFSWAP CCNI HELZ GPBP1L1 HNRNPD MT-ND4 SRSF3 RBM6 ISG15 ZAP70 MT-CYB ARIH2 IFITM3 HERC5 DDX23 GPR65 RNF149 PIK3R5 IMMT IL12RB1 VAV1 ITGB7 RGCC RTCB CASP6 TMX1 KLHL24 TPST2 MVP HSPA9 C16orf54 TGFB1 SUCLG2 ARID5B EWSR1 CKLF BRD2 ANKHD1 STAT3 ARHGAP9 RALGDS YME1L1 GGNBP2 GRB2 EFCAB14 PPP4R3B DIP2A STAM ABHD13 TGOLN2 KLF3 HTATIP2 PXN HNRNPLL RPS27 YTHDF2 TSC22D3 FNBP1 RO60 ZC3HAV1 FGFR1OP2 UBQLN1 RPL41 KHDRBS1 NPAT OS9 PAGR1 RHOC PROK2 CPSF6 NFATC3 RAP1GDS1 PLP2 AKIRIN2 IKZF1 RAB8A GPRIN3 GBP1 STARD7 MSL3 MCL1 PIP4P1 FLNA NBPF15 ARAP2 PLEKHB2 B4GALT1 TM2D3 IER3IP1 RPL12 MBP ANXA7 KLRD1 USP48 CCT6A SF3B2 RUNX1 MINDY2 RPL39 SSH2 SRSF8 LAT PTPRC SLAIN2 VEZF1 PRDM2 RASAL3 UHMK1 SND1 ERCC5 HDLBP JAK3 ENOPH1 ZC3H18 ETS1 ROCK1 LENG8 GAPVD1 RAD21 MYO1F RAB1A VHL CD8B ATP6AP2 HPCAL1 RHOF NUP107 TAPBP PFKP SPG21 PLEKHF1 CAPN1 TINF2 ZNF106 STK17A KMT2C UBE2D2 THRAP3 CHTOP NDUFB7 TMEM165 EPS15 IFI44L EIF2AK2 CHCHD10 TMEM156 ATP2B1 API5 CD4 WIPF1 SYNGR1 THAP1 CHMP7 PPP3CC ACADVL PTPN4 MAF1 YY1 CAPN2 DCAF7 WASHC4 PTK2B RRP1B IL2RB KRT10 RNF138 TAGAP VPS4A TECR RAB4A PPM1M OSGEP ZZZ3 GADD45GIP1 RNF44 CRLF3 SNX2 TTC39C FBLN5 SERBP1 ACAA2 MORF4L2 INPP5D NCKAP1L PSMD11 CD7 ZEB2 S1PR4 RAB5A PSMC6 FDX1 MT-ND5 PPP2R5E NCR3 LCP1 SUPT6H TYROBP ASF1A UVRAG SDHAF3 H2AZ2 TOR1AIP1 ECE1 USP9Y LAGE3 SNX3 SRPRB CISD3 KDM5A SRSF9 SRSF1
